Paper: PMC10643648
Gene lists read by software from the paper's tables and supplementary files (Rummagene). Names were converted to human gene symbols, whatever the organism studied; row order is not kept.

Column: 12672_2023_818_MOESM3_ESM.xlsx-Sheet1-Table_S3_Genes_associated_with_the_prognosis_of_TMZ_treatment
Caption: Additional file 3 (XLSX 62 KB)
Genes (615): RGMA, CEP135, ARHGEF1, TRADD, OXA1L, PADI2, E2F8, CYP4F11, ST6GALNAC2, GRK5, CLCN2, HMG20B, SYP, JAM2, PPFIA1, TPCN1, E2F7, PRDX6, ST8SIA5, G6PC3, FBF1, RAB33A, CNTN6, VAV3, FNTB, AURKA, FLNB, NMNAT2, NINL, MYO19, ANXA5, QPRT, SRGAP1, GTSE1, SLC25A13, GJC1, TUT4, TIMELESS, SPINT2, AAAS, MMS19, MPV17, SSTR2, SLC27A6, RAB27B, PNPLA5, PIP4K2B, HVCN1, GTPBP2, ARHGEF40, CSNK1D, MYBL1, EPSTI1, ATF3, TNC, NDOR1, GPNMB, FOXD3, RTN3, FKBP9, S100A11, MND1, ENPP6, YKT6, ADCY5, MSH5, TRIM72, GLRX3, EEF1B2, KIF18B, UNC5A, INPPL1, ACTL6B, MRPL45, INPP5A, AGK, PTPN23, RBBP8, RRBP1, CTDP1, TLN1, SYVN1, SMC4, MAP1LC3C, FZD6, PAXIP1, PAN2, PTCRA, RGS3, RIOK3, FGF8, MDC1, AGBL3, DPH1, IL18BP, PHKG1, CDK4, TNNI1, PTEN, CC2D1B, LIPT1, HDAC1, DDIT3, SNX5, RSPO3, PARP9, CABLES1, TGIF1, IFT56, SYDE1, BARD1, ADAT1, HRH3, SMPD3, KCNK3, PANX2, PIAS4, PGAM2, SP100, GCA, GNAL, CCL3L1, HES1, ACTN2, CDK11A, DNM2, LRRTM3, HFE, SLC47A2, CD99, HJURP, RFT1, CHCHD6, ZNF707, OGDH, ADAM12, SBSPON, POFUT2, ITGAX, PLA2G4A, HOXA1, STK3, AGMAT, XAF1, KCNJ4, UCP3, HOXA3, TAF6, ADM2, PLEKHG6, TSFM, ZNF385A, OMA1, SERPINA3, BLM, PLOD3, P2RX1, PYGM, AP4S1, ACTL6A, GALNTL6, IFI35, SLITRK5, SLC1A6, STAT2, SMARCD1, NMUR1, ADRA2B, SKP1, CYP2E1, NKX2-5, CDKN2D, SHMT1, PIANP, SLC19A3, COQ9, RAB13, CADM3, UCHL1, ST8SIA3, XPC, ARL3, PAX3, PCK2, SRRT, HAUS5, SF1, PRKAR1B, KIF18A, ABCB4, NOD1, SLITRK4, RPS12, ACTR1A, PCNA, NPHP1, MITF, ANXA1, CHRNB2, CCR9, CALU, F2RL2, MBD6, CAMKMT, CD70, PLAT, PJA1, RPS29, THBS4, KRABD3, GDAP1, GPAT2, VDAC2, KLC1, NUP107, RPL21, COL16A1, TNFRSF12A, FBXL7, ROBO3, PPP2R2D, SLC22A4, ATG4C, ZNF566, PDGFA, NBEAL2, CMC4, COQ10A, MX1, IGFBP2, ZNF443, LY6H, APLNR, ITGA2, TUBA1C, STXBP3, IQGAP1, GADD45A, TNFRSF11B, DENND2A, KCND1, APLN, DNMT3B, MMAA, CYP3A5, CENPF, HERC5, RTCB, DNAJC2, PDCD1, LPIN3, USP18, PKN3, SAT1, TRIM14, ELOVL1, SREBF2, WDR6, CHST14, CROT, ZNF25, GINS3, CYP4F12, COL28A1, ECE1, LINGO1, TRIM21, ZNF684, OS9, GSTK1, KIF3C, SLC3A2, SLC26A6, PROC, ARSD, GGH, WNT16, GMNN, P4HA2, PARP10, HECTD3, ENO2, CACNG6, CHGB, ADAMTS9, CEBPG, GCK, LGR6, PUS7, PLOD1, GALNTL5, MINK1, FBXL12, IL17RC, CHRNA1, ZNF311, FBXO4, SPTSSA, CD9, CAMLG, PCMT1, AP2M1, SLC45A2, EPHA8, TCF7, AP3B1, NEGR1, COX19, RAB42, TOMM22, CACNA1H, CHCHD3, NOL6, GRB14, THSD1, KRT23, MTERF1, DOT1L, KLB, ZNF799, ATP13A5, MRPL36, TUT7, HSPE1, SLC13A3, RAP1GAP, RDH5, SLC8B1, OAS2, HDAC7, USP4, ZFP36L1, ROPN1, IKBKB, RAP1B, IGF2BP3, NR1I3, DNAJB11, DOK6, IRF9, SLC35A2, PHKA2, MAP3K14, POLM, NMNAT3, ARAP3, EHMT1, TICAM1, DRP2, RHOJ, ADAM20, POLR2J, UBE2D4, SNRPG, TAF1D, DIAPH3, SLC5A9, OAS1, NLRC5, CACNA1I, ANXA2, KLKB1, PRKX, LRRC8E, REPS2, ARHGEF19, CYB5A, PA2G4, PLBD1, NKX2-2, HS3ST2, DHODH, NDUFS4, CTSA, SULT4A1, ESPL1, GBP1, SCG3, MATN3, JUN, PDIA5, SLC7A2, ERF, VAMP2, EME1, KAZN, TANK, CYP4F3, IRF7, TSEN15, CALD1, PTPN13, BRCA1, DMPK, GHDC, KLHDC3, CDC25B, PLEKHG4, ITGB3BP, CERK, BMP1, COLGALT1, EDEM2, PHF19, PSMC3IP, RPAP2, HOXA4, MECOM, FBXO32, HELZ2, ARHGEF10, CYP27A1, SIN3B, MSN, IL34, ARSF, KCNIP3, BET1, CDK2, SCUBE2, FXYD6, CA2, APOBR, SOCS2, SCP2, PROCR, MYBL2, SIGLEC1, PRKCZ, SUV39H1, HOXB2, IFIH1, CEP152, TTLL4, B3GNT7, PTBP1, TNFSF4, ANGPT1, KANSL3, AMH, NPL, ZNF18, KIF1C, COL22A1, TRPM4, TBC1D1, CCT6A, TAGLN2, CENPA, SSC5D, RFC5, PTPMT1, IGF2BP2, LOXL3, GPR37L1, ARHGAP40, PRMT3, CWC25, GLTP, ZNF746, DLG3, SLIT1, AGBL2, F5, SCN3B, METTL21A, CNTN3, ATP6V0D1, TIMP1, MED26, BEST1, ABCC1, TNFAIP6, SPPL2B, PHKA1, FBXO17, RHEB, WIPI1, BSN, SLC1A4, STX18, BPGM, SSBP1, GTPBP3, GMPR, MAPKAPK2, EGR2, AMDHD1, SLC5A6, NDN, CYP27B1, PILRB, NDUFAB1, DHX37, IGFBP5, CD109, SULT1C2, ATP9B, HMGB2, FRAT1, RHOBTB3, OSBPL3, MYD88, NCAPG2, DNAJC5, PPP3CB, CASP2, RRM2, RGS16, B3GNT9, PLEKHG5, CLCNKA, GALNT9, CASP6, GABRA3, CTSL, MEN1, UNC13B, RXFP1, KRT80, DAO, EIF3L, ZNF480, GNG5, CLIP3, MYO1C, DECR1, GABRB3, GPR68, DPH3, PAICS, ZNF212, GPX7, SMPD4, SUOX, INPP5E, GALNT4, PRCP, ACAA2, LGALS3BP, TFPI, POLR3G, PAK4, KNTC1, PGAM1, PXN, CHI3L1, MBOAT1, DENND2D, SLC27A1, GUSB, METTL1, ACTB, UCP2, CLDN15, KIF15, LATS2, MAOB, PANK1, MAN1C1, CD58, FBXL15, MBOAT4, FBXW10, CLCN7, SCUBE3, APOBEC3B, NID1, COPZ2, ELAC2, OSBPL9, AGBL4, KMT2C, WDR91, SNAP91, ZFP36, CYP4V2, COL5A3, SNRPN, ZC3HAV1, ITGA7, BCKDHB, RHOQ, CEP192, CYB5R1, PARD6A, DRD5, ZNF600, IQGAP3, FXYD3, ROR1, NFE2, HTR2C, IDI1, PRC1, ARSJ, C5AR1, NUB1, PCOLCE, IL13RA2, NADK, PSMC2, CDKN2C, INPP5D, CBX6, PLCG1, SF3A2, HSPB1, TGFB2, ACOT7, EPHA1, ZNF571, SLC2A3, CAD, APIP
